Paper: PMC12238456
Source: Rummagene, which extracts columns of genes from supplementary tables. Genes are given as human symbols even where the study used another organism, and not in the table's order.

Column: 41598_2025_9084_MOESM1_ESM.docx-1-Gene
Genes (27): PARP1 AKT1 CD36 VDAC1 ATP2A2 ACE PIK3CA AGER PRKCD NOS3 TGFB1 SLC2A1 AGT PLN TNNI3 PIK3CD GSK3B SLC25A4 RYR2 INS PPARA MAPK14 PIK3CB SMAD2 REN MAPK8 MMP9

Column: 41598_2025_9084_MOESM1_ESM.docx-2-Gene
Genes (13): TGFB1 REN MMP9 AGT AGER ACE PPARA AKT1 NOS3 CD36 INS SMAD2 MAPK14
